Paper: PMC3549785
Gene lists read by software from the paper's tables and supplementary files (Rummagene). Names were converted to human gene symbols, whatever the organism studied; row order is not kept.

Column: 2043-9113-2-19.nxml--Unnamed_4
Caption: cardiomyopathy genes from Table 6 were used to search this resource. The results (Table **7**)  Rate of reference genome variation in candidate cardiomyopathy genesTNNT2LMNASMYD2TMEM2MYH7DSPILKMYBPC3
Genes (25): ADAM7 COL9A1 COL6A3 ADAMTS19 COL4A4 ADAM21 CYP1A1 ADAMTS3 CYP3A43 SULT1A2 FGFR2 ADAM20 NOTCH2 NOTCH4 ADAMTSL3 COL5A2 CYP39A1 CYP2B6 COL6A2 CYP2C9 ETV4 CYP2C18 COL4A3 COL15A1 ADAMTS7

Column: 2043-9113-2-19.nxml--Gene_symbol
Caption: cardiomyopathy genes from Table 6 were used to search this resource. The results (Table **7**)  Rate of reference genome variation in candidate cardiomyopathy genesTNNT2LMNASMYD2TMEM2MYH7DSPILKMYBPC3
Genes (8): TNNT2 ILK SMYD2 LMNA MYBPC3 MYH7 DSP CEMIP2
